Paper: PMC8926078
Source: Rummagene, which extracts columns of genes from supplementary tables. Genes are given as human symbols even where the study used another organism, and not in the table's order.

Column: fcell-10-799392.nxml--Target
Caption: components of this survival pathway are targeted by miRNAs leading to upregulation of autophagy (**Table 2**)  Role of miRNA in autophagy. Hepatocellular carcinoma, HCC; Gastric cancer, GC; Prostate cancer, PCaLKB1, ULK2, ATG4, ATG7Bcl-2Beclin-1PTENNot exploredLATS1HMGB1ATG10ATG14ATG12ATG4BIL6-RLKB1FOXP3ROCK1ATG5Sirt1ATG7IGF1R and AXLHDAC4ZEB2GSK3BULK1RELNBimTSPAN1 and FAM83AULK1 and LAPTM4BSTAT3Rab10STAT3**ATG2A and RAB1BCAB39MTMR3
Genes (21): ATG10 CAB39 STAT3 ATG7 ZEB2 MTMR3 HMGB1 PTEN ROCK1 STK11 ATG14 BCL2 RELN ATG4B ULK1 HDAC4 GSK3B ATG5 LATS1 FOXP3 ATG12
